Gene lists read by software from the paper's tables and supplementary files (Rummagene). Names were converted to human gene symbols, whatever the organism studied; row order is not kept.

Genes (9): AMIGO2 COL17A1 KCNN4 KPNA7 LAMC2 NHS PTPRR S100P SCML2
Column: oncotarget-08-41432.nxml--Gene_Symbol
Caption: Methods. We adopted K-nearest-neighbor model and jackknife validation, and calculated the classification accuracy of **1**  Top 10 of the genes by betweenness in the shortest pathsNHSSCML2LAMC2S100PCOL17A1AMIGO2PTPRRKPNA7KCNN4

Genes (30): ARHGDIA BMP1 BMP2 CDKL5 CHRD COL17A1 EZR IKZF1 KCNN4 KPNA7 KPNB1 LAMC2 MAPK1 NHERF1 NHS PDGFRB PLEC PTPRR RAC3 RANBP2 RNF2 RYBP S100P SCML2 SIN3A SMAD1 SMAD4 STAT5A SUMO1 YY1
Column: oncotarget-08-41432-s002.csv--Gene_Symbol

Paper: PMC5522256
